Paper: PMC3538345
Source: Rummagene, which extracts columns of genes from supplementary tables. Genes are given as human symbols even where the study used another organism, and not in the table's order.

Column: supp_3.1.75_TableS11.xlsx-TableS11-Unnamed_3
Caption: Supporting Information
Genes (8): CDK1, DTL, CDK2, MCM4, SREBF1, PCNA, CDT1, PPP2CB
